Gene lists read by software from the paper's tables and supplementary files (Rummagene). Names were converted to human gene symbols, whatever the organism studied; row order is not kept.

Genes (8): PDE2A, PDE1B, PDE1C, PDE4D, PDE1A, PDE8A, PDE9A, PDE5A
Column: v1.xml-Table_I-Unnamed_0

Paper: PMC4091765
